Gene lists read by software from the paper's tables and supplementary files (Rummagene). Names were converted to human gene symbols, whatever the organism studied; row order is not kept.

Genes (88): ZC3H14 INTS10 KIF15 METTL3 CENPH HMOX1 NIP7 PDE6D KRT2 CHD1 USP19 CHRNA5 DNAJB1 ANXA5 FUBP1 TFAP4 DNAJB6 SLU7 FANCI BAG3 TRIM47 SUPT20H USP15 FDXR HNRNPA2B1 COG5 HNRNPM MATR3 PEDS1 GCLC CDK6 PFDN2 TMOD1 HNRNPL ZYX SMC1A KIF3A HOMER1 AP4E1 KPNA1 DNAJC7 SRP19 CSNK1E ANXA13 GLI2 THRAP3 FADD SNX4 NOB1 BTD SCPEP1 LDB3 TRIM7 TOMM6 SNAP47 MBNL1 PTH2 SON TSPAN9 CTSH PHF6 TPM2 ARHGEF17 PIM1 PNKP HSPB1 DUSP1 PIN1 LARP4 AFAP1 TFCP2 IAH1 BCLAF1 HBS1L CDK13 GTF3A DNAJB4 BRMS1 PXK UBLCP1 CEPT1 INTS1 DNAL4 KIF27 KRT1 LSM5 FKBP2 TG
Column: 12917_2022_3440_MOESM3_ESM.xlsx-KO_categorization-Unnamed_2
Caption: Additional file 3: Supplementary Table S3. KO categorization and KEGG enrichment analysis of the DEPs

Genes (164): HSPB1 TRERF1 PTTG1IP CARS1 TSPAN9 MIEN1 PIM1 TFAP4 BAG3 PDLIM5 PHF6 ARMC6 POGLUT1 NOB1 CTCFL DTX2 KRT7 METTL3 ACTG1 CHRNA5 PEDS1 REXO5 PTRH2 TOMM6 WDR12 MAP1LC3B2 NEFM SRP19 TMOD1 BCLAF1 HNRNPH2 NR2F1 MIS18A UBP1 IVD RBFOX1 PPM1D SLC41A1 DNAJC7 INTS1 KANSL3 FUBP3 LDB3 COG5 KIF26B QRICH1 AFAP1 RBSN TNIP2 FAHD2A DENND5A FAM8A1 HMOX1 KRT15 DNAJB1 ERH LARP4B KIF3A CEPT1 SUMO1 KIF27 CNNM4 FADD CDK11A SELENOF UBLCP1 NOLC1 CLINT1 GIGYF2 KPNA1 PIN1 NCOA5 PTBP1 CENPH NEDD4 TADA1 RBM45 MATR3 CSNK1E SMAP1 BTD VPS35L SLU7 SYP RINT1 TAB1 SPEN NIT2 GTF3A LSM5 SUPT20H DNAJB4 TMEM63B SCPEP1 PCID2 UBAP2L FYTTD1 DNAL4 KRT12 COLGALT2 OSTC XRN2 HNRNPA1 NCBP3 THRAP3 FANCI UBAP2 TIPRL TNRC6B LRCH3 ELAVL1 USP19 ZC3H14 PPM1F NIP7 HBS1L ARHGEF17 BRMS1L C17orf75 INTS10 MBNL1 AP4E1 FDXR TARDBP ANXA13 DNAJB6 USP15 MAPRE2 EIPR1 NXT2 PSMD14 XRN1 DUSP1 CTSH PATL1 CDK6 KIF15 ITPRIPL2 CNN2 TMEM9B MARCHF6 YWHAH MCAT CORO1C TRAPPC3 PDE6D SNAP47 HNRNPA2B1 ANO8 IAH1 PFDN2 RBM6 ANXA5 SMTN HNRNPM HYPK ZYX ZFAND2A SNX4 GCLC OSBPL10 GALNT16 PXK ZFYVE21
Column: 12917_2022_3440_MOESM1_ESM.xlsx-Sheet1-Unnamed_1
Caption: In this study, Hcp2a protein was overexpressed in DF-**1**  Additional file 1: Supplementary Table S1. The differentially expressed proteins comparing the experimental group and control group

Paper: PMC9469585
